Paper: PMC10917775
Source: Rummagene, which extracts columns of genes from supplementary tables. Genes are given as human symbols even where the study used another organism, and not in the table's order.

Column: 41467_2024_46328_MOESM1_ESM.pdf-0-MCC
Genes (20): ABCA12, ALOX12B, CDSN, CERS3, DSC1, DSC3, DSG1, DSP, EVPL, FLG2, JUP, KRT1, KRT10, KRTDAP, NIPAL4, PERP, PKP1, PNPLA1, SPINK5, TGM3

Column: 41467_2024_46328_MOESM1_ESM.pdf-0-MNC; 41467_2024_46328_MOESM1_ESM.pdf-0-EPC
Genes (20): ABCA12, ALOX12B, CDSN, CERS3, DSC1, DSC3, DSG1, DSP, EVPL, FLG2, JUP, KRT1, KRT10, KRT5, KRTDAP, NIPAL4, PKP1, PNPLA1, SPINK5, TGM3

Column: 41467_2024_46328_MOESM1_ESM.pdf-0-Degree
Genes (20): ABCA12, CDSN, CERS3, DSC1, DSC3, DSG1, DSP, EVPL, FLG2, FOS, JUP, KRT1, KRT10, KRT5, KRTDAP, MST1R, NIPAL4, PKP1, PNPLA1, SPINK5

Column: 41467_2024_46328_MOESM1_ESM.pdf-0-Radiality
Genes (20): ABCA12, CDSN, DSC1, DSC3, DSG1, DSP, EVPL, FLG2, IGF1, IL36RN, JUP, KRT1, KRT10, KRT5, MST1R, NIPAL4, PKP1, PNPLA1, SPINK5, TGM5

Column: 41467_2024_46328_MOESM1_ESM.pdf-0-Stress
Genes (19): ABCA12, CDSN, COL17A1, DSC1, DSG1, EVPL, FLG2, FOS, IGF1, IL36RN, JUP, KRT10, MIXL1, MST1R, NES, NIPAL4, PKP1, PNPLA1, SPINK5
